Paper: PMC12109958
Source: Rummagene, which extracts columns of genes from supplementary tables. Genes are given as human symbols even where the study used another organism, and not in the table's order.

Column: curroncol-32-00251.nxml-Table_5-Prognostic_Factor
Genes (6): PPP2R1A, PTEN, PPP2R1B, FBXW7, CDKN2A, PIK3CA
